Paper: PMC10772457 (part 12 of 14)
Source: Rummagene, which extracts columns of genes from supplementary tables. Genes are given as human symbols even where the study used another organism, and not in the table's order.

Column: mmc4.xlsx-DEGs_allPBMCs-All_PBMCs_2
Genes (1043): ABCF1, ABHD17A, ABLIM1, ACAP1, ACO1, ADAM8, ADAR, AFF1, AGO2, AHI1, AHNAK, AIDA, AKAP7, AKAP9, AKNA, ALKBH7, ANAPC16, ANKFY1, ANKIB1, ANP32A, ANP32B, ANP32E, ANXA1, ANXA2R, AOAH, AP2M1, APBB1IP, APMAP, APOBEC3A, APOBEC3G, APOL1, APOL2, APOL3, APOL6, APRT, ARGLU1, ARHGAP15, ARHGAP25, ARHGAP9, ARHGDIB, ARHGEF3, ARID4A, ARID5A, ARL2, ARL6IP5, ARLN, ARPC1B, ATF3, ATF5, ATM, ATP10A, ATP13A3, ATP2B1, ATP5F1D, ATP5IF1, ATP5MC1, AZI2, B4GALT1, BACC1, BAG1, BARD1, BATF3, BAX, BAZ1A, BBLN, BBX, BCL2, BCL2L14, BCL7C, BCL9L, BEX2, BEX3, BIN1, BIRC3, BLVRA, BLZF1, BMPR2, BNIP3L, BRCA2, BRD7, BRK1, BST2, BTF3, BTG1, BTG2, C12orf57, C12orf75, C16orf54, C1GALT1, C1orf162, C1orf21, C1orf56, C21orf91, C3AR1, C6orf62, C9orf78, CACNA1A, CALCOCO1, CALCOCO2, CALHM6, CALM1, CALM3, CAMK4, CAPN2, CAPZA1, CARD16, CASP1, CASP10, CASP4, CASP7, CAST, CBR1, CBX5, CCDC107, CCDC146, CCDC69, CCL2, CCL3, CCL5, CCL7, CCL8, CCM2, CCNY, CCPG1, CCR1, CCR7, CCSER2, CD164, CD27, CD274, CD2AP, CD300A, CD37, CD38, CD3D, CD3E, CD3G, CD47, CD48, CD52, CD53, CD63, CD68, CD69, CD7, CD79B, CD81, CD8A, CD8B, CD96, CDC42SE1, CDC73, CDK2AP2, CEBPD, CEP78, CERS6, CFLAR, CGAS, CGGBP1, CHCHD10, CHD3, CHD4, CHI3L2, CHMP5, CHST12, CIB1, CKLF, CLDND1, CLEC2B, CLEC2D, CLIC1, CMC1, CMIP, CMPK2, CMTR1, CNDP2, CNN2, CNP, CNPY2, CNPY3, CORO1A, COX17, COX4I1, COX5A, COXFA4, CREBRF, CREM, CRIP1, CSDE1, CST7, CSTB, CTBS, CTSC, CTSS, CTSW, CUTA, CX3CR1, CXCL10, CXCL11, CXCL8, CXCL9, CXCR4, CXXC5, CYB5A, CYBA, CYFIP2, CYTH4, DAPP1, DBI, DCK, DDX17, DDX46, DDX60, DDX60L, DEK, DENND1B, DENND5A, DERL1, DGKZ, DGLUCY, DHRS7, DHX58, DIAPH1, DIP2A, DIPK1A, DNAJA1, DNAJB6, DNAJC15, DNPH1, DOCK10, DOCK8, DOCK9, DOP1A, DRAP1, DTX3L, DUSP2, DUSP22, DYNLL1, DYNLT1, ECE1, ECH1, EEF1B2, EEF1D, EEF1G, EFHD2, EFR3A, EHD4, EIF1AY, EIF2AK2, EIF2S2, EIF2S3, EIF3E, EIF3F, EIF3G, EIF3K, EIF4E3, ELF1, ELK4, ELOB, EMP3, ENDOD1, EPB41, EPM2AIP1, EPSTI1, ERAP2, ERICH3, ESYT1, ETNK1, ETV6, ETV7, EVI2A, EVI2B, EVL, EXOC2, FAM217B, FAM89B, FAS, FASLG, FAU, FBXO6, FBXO7, FCHSD2, FCMR, FERMT3, FGFBP2, FGL2, FLNA, FMNL1, FMR1, FNBP1, FNDC3A, FOXN3, FOXP1, FRMD3, FXYD5, FYB1, FYN, FYTTD1, GABARAP, GABARAPL2, GALM, GAPDH, GBP1, GBP2, GBP3, GBP4, GBP5, GCA, GCC2, GCH1, GCNT2, GIMAP4, GIMAP6, GIMAP7, GIMAP8, GK5, GLIPR2, GLRX, GLRX5, GLUL, GMPR, GNB4, GNG5, GPBP1, GPR155, GPR174, GPR180, GPSM3, GPX4, GRIP1, GRK2, GRK6, GSDMD, GSTK1, GSTP1, GTF3A, GTPBP1, GUK1, GYPC, GZMA, GZMB, GZMH, GZMM, H1-10, H1-3, H2AZ1, H2AZ2, H3-3A, H3-3B, HAGH, HAPLN3, HCST, HDAC1, HDGF, HELB, HELZ2, HERC5, HERC6, HERPUD2, HEXD, HIF1A, HINT1, HLA-A, HLA-B, HLA-C, HLA-DMB, HLA-DPB1, HLA-E, HLA-F, HM13, HMGB2, HMGN1, HMGN2, HMGN3, HNRNPF, HNRNPH1, HNRNPH3, HNRNPLL, HOPX, HP1BP3, HSH2D, HSP90AA1, HSPA1A, HSPA5, HSPA8, HYCC1, ICAM2, IDH2, IDO1, IER5, IFI16, IFI27, IFI30, IFI35, IFI44, IFI44L, IFI6, IFIH1, IFIT1, IFIT2, IFIT3, IFIT5, IFITM1, IFITM2, IFITM3, IFNG, IGFBP4, IKZF1, IL15RA, IL16, IL18RAP, IL1B, IL1RN, IL27RA, IL2RG, IL32, IL4I1, IL6ST, IL7R, IPCEF1, IRF1, IRF2, IRF7, IRF9, ISCU, ISG15, ISG20, ITGAL, ITGB2, ITM2A, ITM2B, ITPR1, JADE2, JAK2, JAML, JMJD1C, JUNB, KANSL1, KARS1, KCNAB2, KDM5B, KDM6A, KDM6B, KIAA0040, KIF2A, KLF12, KLF2, KLF3, KLF6, KLHL24, KLRC1, KLRC4, KLRF1, KLRG1, KLRK1, KMT2A, KMT2C, KPNA5, KPNB1, L3MBTL3, LAG3, LAGE3, LAMP3, LAMTOR4, LAP3, LAPTM5, LAT, LBH, LBR, LCK, LDHA, LDHB, LDLRAP1, LEPROTL1, LFNG, LGALS3BP, LGALS8, LGALS9, LILRB1, LIMD2, LIME1, LITAF, LMO2, LMO4, LNPEP, LPIN2, LRRFIP1, LSM4, LSP1, LTB, LUC7L3, LY6E, LY75, LY9, LY96, LYAR, LYN, LYSMD2, MAF, MAFB, MAL, MAML2, MAN1A1, MAN1C1, MAPRE2, MARCKS, MASTL, MAT2B, MATK, MAZ, MBNL1, MBP, MCL1, MCOLN2, ME2, MEAF6, METTL26, MFNG, MGST3, MIA3, MICOS10, MIER1, MIF, MKNK2, MKRN1, MLKL, MLLT6, MNDA, MOB1A, MORC3, MOV10, MPHOSPH8, MRPL17, MRPL34, MRPS34, MSL3, MSN, MT2A, MTERF4, MTG1, MTHFD2, MTSS1, MVP, MX1, MX2, MXD4, MXI1, MYCBP2, MYD88, MYH9, MYL12A, MYO1F, MZT2B, N4BP1, NABP1, NACA, NADK, NAGK, NAMPT, NAP1L1, NAPA, NARF, NASP, NBDY, NBN, NCF1, NCOA3, NCOR1, NCOR2, NDUFA9, NDUFB10, NDUFB4, NDUFS5, NDUFS8, NELL2, NEXN, NF1, NFKB2, NFKBIA, NHERF1, NKG7, NLRC3, NME2, NME3, NMI, NPM1, NRDC, NSD1, NT5C3A, NUB1, NUDCD1, NUMA1, OAS1, OAS2, OAS3, OASL, OCIAD2, ODF2L, OFD1, OGFR, ORAI1, ORAI2, OSBPL8, OXNAD1, PA2G4, PABIR3, PACS1, PAG1, PALM2AKAP2, PARK7, PARP10, PARP11, PARP12, PARP14, PARP4, PARP8, PARP9, PASK, PAXX, PBXIP1, PCGF5, PCSK7, PDCD6, PDE3B, PDE7A, PEBP1, PFDN5, PFN1, PGAP1, PGP, PHF11, PHF20, PI4K2B, PIK3AP1, PIK3IP1, PIK3R1, PIM1, PIM2, PITPNC1, PJA2, PLAAT4, PLAC8, PLEKHA1, PLSCR1, PMAIP1, PML, PNISR, PNKD, PNN, PNPT1, PNRC1, POGLUT3, POLD4, POLR2J3, POMP, POU2F2, PPDPF, PPIA, PPM1K, PPP1CA, PPP1CC, PPP2R2A, PPP3CA, PRDX1, PRDX2, PRDX5, PREX1, PRF1, PRKAG2, PRKD2, PRKDC, PRMT1, PRR5, PRRC2B, PSIP1, PSMA2, PSMA3, PSMA4, PSMA5, PSMA6, PSMB10, PSMB8, PSMB9, PSME2, PTGER4, PTK2B, PTMS, PTP4A2, PTPN2, PTPN22, PTPRA, QKI, RAB29, RAB31, RABAC1, RABGAP1L, RACK1, RALB, RALBP1, RALGPS2, RAP1A, RASA3, RASGEF1B, RASGRP2, RASGRP3, RASSF5, RBBP6, RBCK1, RBL2, RBM43, RBM8A, RBMS1, RCN2, REL, REV3L, REX1BD, REXO2, RFLNB, RGCC, RGL1, RGS1, RGS10, RHOF, RIF1, RIGI, RIPK1, RIPOR2, RNASEH2B, RNASEK, RNF125, RNF149, RNF166, RNF19A, RNF213, RNF44, RPAP2, RPAP3, RPL10, RPL10A, RPL13, RPL13A, RPL14, RPL15, RPL17, RPL18, RPL18A, RPL19, RPL21, RPL26, RPL29, RPL3, RPL4, RPL5, RPL6, RPL7, RPL7A, RPLP0, RPS10, RPS11, RPS13, RPS14, RPS15A, RPS16, RPS17, RPS18, RPS19, RPS2, RPS27A, RPS27L, RPS3, RPS3A, RPS4X, RPS4Y1, RPS5, RPS6, RPS6KA3, RPS6KA5, RPS7, RPS8, RPS9, RPSA, RSAD2, RSL1D1, RSRP1, RTCB, RTP4, S100A10, S100A4, S100A6, S1PR1, S1PR4, S1PR5, SAMD1, SAMD4A, SAMD9, SAMD9L, SAMHD1, SARAF, SAT1, SATB1, SBK1, SCARB2, SCLT1, SCML4, SEC61G, SECTM1, SELENOK, SELENOM, SELENOW, SELL, SELPLG, SEPTIN1, SEPTIN6, SEPTIN9, SERPINB1, SERPINB9, SESN3, SET, SETX, SFT2D2, SH2D2A, SH3BGRL, SH3BGRL3, SH3BP5, SH3GLB1, SH3KBP1, SHFL, SHISA5, SHISAL2A, SIDT1, SIGIRR, SIPA1, SIVA1, SKAP1, SLAMF7, SLC16A7, SLC25A28, SLC25A6, SLC2A3, SLC38A2, SLC38A5, SLC5A3, SLFN12, SLFN12L, SLFN5, SMAP2, SMARCA5, SMCHD1, SMDT1, SMG7, SNRPN, SNTB1, SNX10, SNX6, SOBP, SOCS1, SOD1, SORL1, SP100, SP110, SP140, SP140L, SPATA13, SPATS2L, SPOCK2, SPPL2A, SPSB3, SPTAN1, SPTBN1, SPTLC2, SQOR, SQSTM1, SRGAP2, SRPK2, SRSF8, SRSF9, ST3GAL5, STAG2, STAP1, STAT1, STAT2, STAU1, STIM2, STIMATE, STK10, STK24, STK38, STMN1, STOM, STX16, STX17, SUB1, SUN2, SUPT3H, SYNE2, SYTL2, SYTL3, TAGLN2, TANK, TAOK3, TAP1, TAP2, TAPBP, TAPT1, TARBP1, TARS1, TASL, TBC1D1, TBC1D10C, TBL1XR1, TC2N, TCF4, TCF7, TDRD7, TECR, TENT4B, TENT5A, TESPA1, TFDP2, TFEC, TGFBR3, THEM4, TIA1, TINF2, TIPARP, TKT, TLE4, TLE5, TLK1, TLN1, TMEM120B, TMEM123, TMEM126B, TMEM134, TMEM140, TMEM14B, TMEM14C, TMEM160, TMEM204, TMEM256, TMEM50B, TMEM71, TMIGD2, TMSB10, TMX1, TMX4, TNFAIP3, TNFAIP6, TNFAIP8, TNFRSF1B, TNFRSF25, TNFSF10, TNFSF13B, TNIK, TNK2, TNRC6C, TOP1, TOP2B, TPI1, TPM3, TPR, TPST2, TRA2A, TRABD, TRADD, TRAF3IP3, TRAFD1, TRANK1, TRAPPC1, TRGC1, TRIM14, TRIM21, TRIM22, TRIM25, TRIM26, TRIM38, TRIM5, TRIM56, TRIM73, TSC22D3, TSPAN14, TSPAN5, TSPO, TSTD1, TTC3, TTC39B, TUBA1A, TUBA4A, TUBB, TUT7, TXN, TYMP, UBA7, UBALD2, UBC, UBE2L3, UBE2L6, UBE2S, UBQLN2, UBTF, UBXN2A, UCP2, UNC93B1, UPF3A, UQCRH, USF2, USP15, USP18, USP25, USPL1, UTRN, UVRAG, VAMP2, VAMP5, VASP, VEGFB, VIM, VPS28, VPS37B, WARS1, WAS, WASHC4, WDFY1, WIPF1, XAF1, XIAP, XRN1, YBX1, YEATS2, YPEL3, ZBED11, ZBP1, ZBTB1, ZBTB25, ZC3HAV1, ZCCHC2, ZFP36L2, ZNF107, ZNF292, ZNFX1, ZNG1A, ZNHIT1, ZNRF2

Column: mmc4.xlsx-DEGs_allPBMCs-All_PBMCs_3
Genes (649): ACAP1, ACSL1, ACTB, ADAR, AHNAK, AIDA, ALKBH7, ALOX5AP, ANKFY1, ANKIB1, ANKRD44, ANP32E, ANXA2R, AOAH, APBB1IP, APOBEC3A, APOL1, APOL3, APOL6, ARHGDIB, ARHGEF3, ARID5A, ARL6IP5, ARLN, ATF5, ATM, ATOX1, ATP10A, ATP13A3, ATP5F1D, ATP5IF1, ATP5MC2, ATXN1, AZI2, B4GALT1, BACC1, BAG1, BAZ1A, BBLN, BCL11A, BCL2L14, BIRC3, BST2, C12orf57, C12orf75, C16orf54, C1GALT1, C1orf21, C1orf56, CACNA1A, CALHM6, CAPG, CAPN2, CARD16, CASP1, CASP4, CBR1, CCDC146, CCDC71L, CCDC85B, CCL2, CCL3, CCL3L1, CCL4, CCL5, CCL7, CCL8, CCND3, CCR1, CCR7, CD164, CD226, CD274, CD2AP, CD38, CD3D, CD3E, CD3G, CD47, CD48, CD52, CD53, CD63, CD68, CD69, CD7, CD79A, CDC42SE2, CDKN2D, CELF2, CEP78, CFLAR, CGAS, CHI3L2, CHMP5, CHST12, CKLF, CLEC2D, CLIC1, CMC1, CMPK2, CMTR1, CNDP2, CNOT6L, CNP, COX4I1, COX5A, CREM, CRIP1, CSF2RB, CST7, CTSB, CTSC, CTSD, CTSL, CTSS, CTSW, CTSZ, CXCL10, CXCL11, CXCL9, CXCR4, CYBA, CYBB, DAPP1, DCK, DDX21, DDX46, DDX6, DDX60, DDX60L, DEK, DENND2D, DHRS7, DHX58, DNAJA1, DNPH1, DOCK8, DPYD, DRAM1, DRAP1, DTX3L, DYNLT1, ECE1, EEF1B2, EEF1D, EHD4, EIF2AK2, EIF2S3, EIF3E, EIF3F, EIF3L, EIF4B, ELF1, ENDOD1, EOMES, EPB41, EPSTI1, ERAP2, ETS1, ETV7, EVI2A, EVI2B, EVL, F2R, FASLG, FBXO6, FCGR3A, FCHSD2, FCRL3, FGFBP2, FGL2, FLNA, FOXP1, FTH1, FXYD5, FYN, GABARAP, GADD45B, GALM, GAPDH, GBP1, GBP4, GCC2, GCH1, GIMAP1, GIMAP4, GIMAP5, GIMAP6, GIMAP7, GK5, GLIPR1, GLUL, GMPR, GNAS, GNB4, GNG5, GNLY, GPBP1, GPR155, GPR174, GPR65, GPRIN3, GRN, GSDMD, GSTK1, GSTP1, GTPBP1, GYPC, GZMA, GZMB, GZMH, GZMK, GZMM, H2AC20, H2AC6, H2AZ2, H3-3B, H4C3, HAPLN3, HCST, HELB, HELZ2, HERC5, HERC6, HES4, HINT1, HLA-A, HLA-B, HLA-C, HLA-DPB1, HLA-DRB5, HLA-E, HLA-F, HM13, HNRNPF, HNRNPH1, HOPX, HP1BP3, HSH2D, HSP90AA1, HSPA1A, HSPA5, HSPA8, HSPH1, ICAM2, IDH2, IDH3A, IDO1, IER3, IFI16, IFI27, IFI30, IFI35, IFI44, IFI44L, IFI6, IFIH1, IFIT1, IFIT2, IFIT3, IFIT5, IFITM1, IFITM2, IFITM3, IFNG, IGFBP4, IL15RA, IL1B, IL1RN, IL2RB, IL2RG, IL32, IL4I1, IPCEF1, IRF7, IRF9, ISG15, ISG20, ITGB1, ITGB2, ITM2B, JADE2, JAK2, JAML, JUND, KANSL1, KIAA0040, KIAA0586, KLF13, KLF6, KLRB1, KLRC1, KLRC2, KLRC4, KLRD1, KLRG1, KLRK1, KMT2A, KPNB1, L3MBTL3, LAG3, LAMP3, LAMTOR4, LAP3, LBR, LCP1, LGALS2, LGALS3BP, LGALS9, LILRB1, LILRB2, LILRB4, LPIN2, LRRC75A, LRRFIP1, LTB, LY6E, LYAR, LYN, LYSMD2, LYST, MAFB, MANF, MARCKS, MATK, MBP, MCL1, MGST3, MKRN1, MLKL, MNDA, MORC3, MOV10, MPEG1, MRPL17, MS4A1, MSL3, MT-ATP6, MT-CYB, MT-ND3, MT2A, MTG1, MVP, MX1, MX2, MXD4, MYBL1, MYC, MYCBP2, MYD88, MYDGF, MYL12A, MYO1F, MZB1, N4BP1, N4BP2L2, NACA, NADK, NAGK, NAMPT, NAPA, NASP, NCF1, NDUFA9, NDUFS5, NELL2, NEXN, NKG7, NME3, NMI, NSA2, NT5C3A, NUB1, NUCB1, OAS1, OAS2, OAS3, OASL, ODF2L, OGFR, OGT, PABPC1, PALM2AKAP2, PARP10, PARP11, PARP12, PARP14, PARP9, PAXX, PCGF5, PCNX4, PCSK7, PDCD4, PDE4D, PDIA6, PFDN5, PFN1, PGAP1, PHF11, PI4K2B, PIK3AP1, PIK3R1, PILRB, PITPNC1, PLAC8, PLCG2, PLEKHA1, PLSCR1, PMAIP1, PML, PNPT1, PNRC1, POU2F2, PPIA, PPM1K, PPP1R14B, PPP2R2A, PPP3CA, PRDM1, PRDX2, PRDX4, PRDX5, PRKAG2, PRKD2, PRR5, PSMA2, PSMA4, PSMA6, PSMB10, PSMB8, PSMB9, PTP4A2, PTPN22, PTPN4, PTPRC, PYHIN1, QKI, RAB27A, RAB29, RAB8A, RABGAP1L, RACK1, RASGRP1, RASGRP3, RBBP6, RBCK1, RBL2, RBM43, REL, REX1BD, RGCC, RGL1, RGS1, RHOF, RIGI, RIPOR2, RNASEK, RNASET2, RNF19B, RNF213, RORA, RPL10, RPL10A, RPL11, RPL13, RPL13A, RPL14, RPL15, RPL17, RPL18, RPL21, RPL23, RPL24, RPL26, RPL29, RPL3, RPL34, RPL4, RPL5, RPL6, RPL7, RPL7A, RPL9, RPLP0, RPS15A, RPS19, RPS2, RPS26, RPS27A, RPS27L, RPS3, RPS3A, RPS4X, RPS4Y1, RPS5, RPS6, RPS6KA3, RPS7, RPS8, RPS9, RPSA, RRP7A, RSAD2, RTCB, RTP4, RWDD1, S100A10, S100A4, S100A9, SAMD4A, SAMD9, SAMD9L, SAMHD1, SAT1, SCARB2, SCLT1, SCML4, SELL, SEPTIN7, SERPINB1, SERPING1, SET, SETX, SH2D1A, SH3BGRL3, SHFL, SHISA5, SIGLEC1, SKIL, SLAMF7, SLC25A28, SLC25A6, SLC38A1, SLC38A5, SLC5A3, SLFN12L, SLFN5, SMCHD1, SNX6, SOBP, SOCS1, SORL1, SP100, SP110, SP140, SPATS2L, SPCS1, SPTLC2, SQOR, ST3GAL5, ST6GAL1, STAP1, STAT1, STAT2, STAT4, STIM2, STIMATE, STMN1, STOM, STX16, SUB1, SUPT3H, SUSD3, SYNE2, TAGLN2, TANK, TAP1, TAP2, TARBP1, TASL, TBC1D1, TBL1XR1, TC2N, TDRD7, TENT5A, TESPA1, TGFBR3, TGM1, TIA1, TIGIT, TINF2, TIPARP, TMEM120B, TMEM123, TMEM126B, TMEM140, TMSB10, TMX1, TMX4, TNFAIP3, TNFAIP6, TNFAIP8, TNFSF10, TNFSF13B, TNK2, TOP1, TOP2B, TRADD, TRAFD1, TRANK1, TRGC1, TRIM14, TRIM21, TRIM22, TRIM25, TRIM38, TRIM5, TRIM56, TSHZ2, TSPO, TSTD1, TTC3, TTC39B, TUBA1B, TUBB4B, TXK, TYMP, UBA7, UBALD2, UBC, UBE2F, UBE2L6, UBE2S, UBQLN2, UNC93B1, UQCRH, USP15, USP18, USP25, UTRN, UVRAG, VAMP5, WARS1, WDFY1, XAF1, XIAP, XRN1, XRRA1, YEATS2, YPEL3, ZBP1, ZBTB20, ZBTB38, ZC3HAV1, ZCCHC2, ZNF107, ZNFX1, ZNRF2

Column: mmc4.xlsx-DEGs_allPBMCs-All_PBMCs_4
Genes (701): ACAP1, ACO1, ACSL1, ADA2, ADAMDEC1, ADAR, ADPGK, AFF1, AHNAK, AIDA, AIM2, ALKBH7, ALOX5AP, ANKFY1, ANKIB1, ANP32A, ANXA1, ANXA2, ANXA2R, ANXA4, APBB1IP, APOBEC3A, APOL1, APOL3, APOL6, APRT, ARHGAP25, ARHGDIB, ARHGEF3, ARL6IP5, ARLN, ATF3, ATF5, ATOX1, ATP10A, ATP5F1D, ATP5PO, AZI2, B2M, B3GNT2, BAG1, BAZ1A, BBX, BCL2L14, BLVRA, BLZF1, BMPR2, BRCA2, BRD2, BRD7, BST2, BTF3, BTG2, C12orf57, C12orf75, C1GALT1, C21orf91, C3AR1, C6orf62, CACNA1A, CALHM6, CAPG, CAPN2, CAPZA1, CARD16, CASP1, CASP10, CASP3, CASP4, CAST, CBR1, CCDC146, CCDC85B, CCL2, CCL3, CCL4, CCL4L2, CCL7, CCL8, CCND3, CCR1, CCR7, CD164, CD27, CD274, CD2AP, CD38, CD47, CD48, CD52, CD68, CD69, CD7, CDC73, CDKN2D, CEBPD, CFLAR, CGAS, CHCHD10, CHD3, CHI3L2, CHMP5, CHST12, CIMAP1B, CKLF, CLDND1, CLEC2B, CLEC2D, CLIC1, CMC1, CMPK2, CMTR1, CNDP2, CNP, COMMD6, CORO1A, COX17, COX4I1, COX5A, COXFA4, COXFA4L3, CREBRF, CREM, CRIP1, CTBS, CTSB, CTSC, CTSL, CTSS, CTSW, CTSZ, CXCL10, CXCL11, CXCL8, CXCL9, CXCR4, DAPP1, DCK, DDX21, DDX5, DDX60, DDX60L, DEK, DENND2D, DGLUCY, DHX58, DNAJA1, DNAJB6, DNMT1, DNPH1, DOCK8, DOP1A, DRAP1, DTX3L, DYNLT1, ECE1, EEF1A1, EEF1B2, EEF1D, EEF1G, EEF2, EFR3A, EHD4, EIF2AK2, EIF2S2, EIF2S3, EIF3E, EIF3F, EIF3H, EIF3K, EIF3L, EIF4B, EIF4E3, ELF1, ELK4, EMB, ENDOD1, EPSTI1, ERICH3, ETV7, EVI2B, EVL, EXOC2, FAS, FASLG, FAU, FBL, FBXO6, FCER1G, FCHSD2, FGFBP2, FGL2, FKBP5, FMR1, FNDC3A, FNDC3B, FPR3, FRMD3, FXYD5, FYB1, FYTTD1, GADD45B, GALM, GAPDH, GBP1, GBP3, GBP4, GBP5, GCH1, GIMAP4, GIMAP5, GIMAP6, GIMAP7, GIMAP8, GLRX, GLUL, GMPR, GNB4, GNG5, GPBP1, GPR155, GPR180, GRN, GSDMD, GSTK1, GTF2F1, GTPBP1, GTPBP2, GYPC, GZMA, GZMB, GZMH, GZMM, H2AC6, H2AZ2, H3-3A, H3-3B, HCST, HELB, HELZ2, HERC5, HERC6, HERPUD2, HEXD, HINT1, HLA-A, HLA-B, HLA-C, HLA-DMB, HLA-DPB1, HLA-E, HLA-F, HM13, HNRNPA1, HOPX, HSH2D, HSPA1A, HSPA8, ICAM2, IDH2, IDO1, IFI16, IFI27, IFI30, IFI35, IFI44, IFI44L, IFI6, IFIH1, IFIT1, IFIT2, IFIT3, IFIT5, IFITM1, IFITM2, IFITM3, IKZF1, IL15RA, IL1B, IL1RN, IL32, IL4I1, IPCEF1, IRF2, IRF7, IRF9, ISCU, ISG15, ISG20, ITGB2, ITM2A, ITM2B, ITPR1, JADE2, JAK2, JMJD1C, KDM6A, KIAA0040, KLF2, KLF6, KLRB1, KPNB1, L3HYPDH, L3MBTL3, LAG3, LAMP3, LAP3, LAT, LCK, LDHB, LGALS2, LGALS3BP, LGALS8, LGALS9, LILRB1, LILRB4, LMO4, LNPEP, LPIN2, LRRFIP1, LTA4H, LTB, LY6E, LYN, LYSMD2, LYZ, MAF, MAFB, MAML2, MARCKS, MASTL, MAT2B, MATK, MCL1, MCOLN2, ME2, MEF2A, MIA3, MIER1, MIF, MKRN1, MLKL, MLLT6, MNDA, MOB1A, MORC3, MOV10, MPEG1, MRPL17, MS4A7, MSL3, MSN, MT-ATP6, MT-CYB, MT2A, MX1, MX2, MYCBP2, MYD88, MYL12A, MZT2B, N4BP1, NACA, NADK, NAGK, NAMPT, NAP1L1, NAPA, NASP, NBN, NCF1, NCOA2, NCOA3, NCOA7, NDUFA9, NDUFS5, NDUFS8, NELL2, NEXN, NFE2L2, NME2, NME3, NMI, NMT1, NOP53, NPM1, NT5C3A, NUB1, NUCB1, OAS1, OAS2, OAS3, OASL, ODF2L, OGFR, OPTN, PABPC1, PALM2AKAP2, PARK7, PARP10, PARP11, PARP12, PARP14, PARP4, PARP8, PARP9, PASK, PATL2, PCGF5, PFDN5, PFN1, PGAP1, PHACTR4, PHF11, PI4K2B, PIK3AP1, PILRA, PIM1, PLAAT4, PLAC8, PLEKHA1, PLEKHO1, PLSCR1, PMAIP1, PML, PNPT1, PNRC2, POU2F2, PPIA, PPM1K, PPP1CC, PPP2R2A, PPP2R5C, PRDX2, PRDX5, PRF1, PRKAG2, PRKD2, PRKDC, PRR5, PSMA2, PSMA3, PSMA4, PSMA6, PSMB8, PSMB9, PTK2B, PTMS, PTPN2, PTPRA, PYHIN1, QKI, RAB29, RAB8A, RABGAP1L, RACK1, RASGEF1B, RASGRP3, RBCK1, RBL2, RBM43, RBMS1, RBX1, RESF1, RFLNB, RGCC, RGL1, RGS1, RIGI, RIN2, RIPK1, RIPOR2, RNF149, RNF19B, RNF213, RPAP3, RPL10, RPL10A, RPL11, RPL13, RPL13A, RPL14, RPL15, RPL17, RPL18, RPL18A, RPL19, RPL21, RPL22, RPL23, RPL23A, RPL24, RPL26, RPL27, RPL27A, RPL29, RPL3, RPL30, RPL31, RPL32, RPL34, RPL35, RPL35A, RPL36A, RPL4, RPL41, RPL5, RPL6, RPL7, RPL7A, RPL8, RPL9, RPLP0, RPLP1, RPLP2, RPS10, RPS11, RPS12, RPS13, RPS14, RPS15, RPS15A, RPS16, RPS17, RPS18, RPS19, RPS2, RPS20, RPS23, RPS24, RPS25, RPS26, RPS27A, RPS27L, RPS3, RPS3A, RPS4X, RPS4Y1, RPS5, RPS6, RPS6KA5, RPS7, RPS8, RPS9, RPSA, RSAD2, RTCB, RTP4, S100A11, S100A4, SAMD4A, SAMD9, SAMD9L, SAMHD1, SAMSN1, SAT1, SBK1, SCARB2, SCLT1, SCML4, SERPINB1, SERPINB9, SERPING1, SETX, SH3BGRL, SH3BGRL3, SH3GLB1, SHFL, SHISA5, SIGLEC1, SLAMF7, SLC25A28, SLC25A3, SLC25A6, SLC38A5, SLFN12, SLFN12L, SLFN5, SMCHD1, SMG7, SNRPD2, SNX10, SNX6, SOBP, SOCS1, SON, SORL1, SP100, SP110, SP140, SP140L, SPATA13, SPATS2L, SPPL2A, SPTLC2, SQOR, SRGAP2, SRGN, SSR2, ST3GAL5, STAT1, STAT2, STAU1, STIMATE, STMN1, STOM, STX16, STX17, SUB1, SUPT3H, TAGAP, TAGLN2, TANK, TAP1, TAP2, TAPBP, TARBP1, TASL, TBC1D1, TBC1D10C, TBL1XR1, TDRD7, TENT2, TENT5A, TESPA1, TFEC, TGM1, TIA1, TIPARP, TLE4, TMEM123, TMEM126B, TMEM140, TMSB10, TMSB4X, TMX1, TNFAIP6, TNFAIP8, TNFRSF18, TNFSF10, TNFSF13B, TNK2, TOMM7, TOP1, TPM3, TPT1, TRADD, TRAFD1, TRAM1, TRANK1, TRAT1, TRIM14, TRIM21, TRIM22, TRIM25, TRIM26, TRIM38, TRIM44, TRIM5, TRIM56, TSPO, TTC3, TTC39B, TXN, TXNIP, TYMP, TYROBP, UBA52, UBC, UBE2L6, UBE2S, UBQLN2, UBXN2A, UNC93B1, UQCRB, UQCRH, USP15, USP18, USP25, UTRN, UVRAG, UXT, VAMP5, VCPIP1, VPS37B, WARS1, WASHC4, WDFY1, WIPF1, XAF1, XIAP, XPO6, XRN1, YEATS2, YPEL3, ZBP1, ZC3HAV1, ZCCHC2, ZNF107, ZNFX1, ZNRF2

Column: mmc4.xlsx-DEGs_allPBMCs-All_PBMCs_5
Genes (685): ACOT9, ACSL1, ACTB, ACTG1, ADA2, ADAMDEC1, ADAR, ADPGK, AFF1, AHNAK, AIDA, AIM2, ALKBH7, ALOX5AP, ANKFY1, ANKIB1, ANXA1, ANXA4, ANXA5, APOBEC3A, APOL1, APOL2, APOL3, APOL6, ARHGAP25, ARHGDIB, ARHGEF3, ARID5B, ARL6IP5, ARLN, ATF3, ATF4, ATF5, ATOX1, ATP10A, ATP2B4, ATP6V0E1, AZI2, B2M, B3GNT2, B4GALT5, BAG1, BASP1, BAZ1A, BBX, BCL2L14, BLVRA, BRCA2, BRD2, BST2, BTF3, C12orf57, C12orf75, C1GALT1, C1orf162, C1orf56, C21orf91, C3AR1, C6orf62, CACNA1A, CALHM6, CALR, CAPN2, CARD16, CASP1, CASP10, CASP3, CASP4, CAST, CBR1, CCDC146, CCDC85B, CCL2, CCL3, CCL3L1, CCL4, CCL4L2, CCL7, CCL8, CCND3, CCR1, CCR5, CCR7, CD164, CD274, CD2AP, CD38, CD47, CD48, CD52, CD68, CD7, CD83, CDKN1A, CDKN2D, CEBPD, CFB, CFLAR, CGAS, CHMP5, CHST12, CHURC1, CIMAP1B, CIRSR, CKLF, CLDND1, CLEC2B, CLEC2D, CLEC4E, CLIC1, CMPK2, CMTR1, CNDP2, CNP, COMMD6, COX4I1, COX5A, COXFA4L3, CREBRF, CREG1, CREM, CSTB, CTSB, CTSC, CTSD, CTSL, CTSS, CTSW, CTSZ, CXCL10, CXCL11, CXCL8, CXCL9, CXCR4, CYBB, DAPP1, DCK, DDX60, DDX60L, DEK, DGLUCY, DHX58, DMXL2, DNAJA1, DNAJB6, DNPH1, DOP1A, DRAM1, DRAP1, DTX3L, DYNLT1, ECE1, EEF1A1, EEF1B2, EEF1D, EEF1G, EEF2, EHD4, EIF2AK2, EIF2S3, EIF3E, EIF3F, EIF3K, EIF3L, EIF4B, EIF4E3, ELF1, ENDOD1, EPSTI1, ERICH3, ERP44, ETV6, ETV7, EVL, FAS, FASLG, FAU, FBL, FBXO6, FCER1G, FCGR3A, FCHSD2, FFAR2, FGFBP2, FGL2, FKBP5, FMR1, FNDC3A, FNDC3B, FPR3, FTL, FXYD5, FYB1, FYTTD1, GADD45B, GALM, GAPDH, GBP1, GBP3, GBP4, GBP5, GCA, GCH1, GIMAP1, GIMAP2, GIMAP4, GIMAP5, GIMAP6, GIMAP7, GLIPR1, GLRX, GLUL, GMPR, GNG5, GPBP1, GPR155, GRINA, GRN, GSDMD, GSN, GSTK1, GTPBP1, GYPC, GZMA, GZMB, GZMH, H1-10, H2AC6, H3-3B, HCST, HELB, HELZ2, HERC5, HERC6, HERPUD2, HES4, HESX1, HINT1, HLA-A, HLA-B, HLA-C, HLA-E, HLA-F, HM13, HMGN2, HNRNPF, HOPX, HSH2D, HSP90AA1, HSPA1A, HSPA8, ICAM2, IDH2, IDO1, IFI16, IFI27, IFI30, IFI35, IFI44, IFI44L, IFI6, IFIH1, IFIT1, IFIT2, IFIT3, IFIT5, IFITM1, IFITM2, IFITM3, IL15RA, IL1B, IL1RN, IL2RB, IL32, IL3RA, IL4I1, IL7R, INHBA, IPCEF1, IRF2, IRF7, IRF9, ISG15, ISG20, ITGB2, ITM2B, JADE2, JAK2, JMJD1C, KDM6A, KIAA0040, KLF6, KLRB1, KLRC1, KLRG1, KLRK1, KPNB1, KYNU, LAG3, LAMP2, LAMP3, LAP3, LARP7, LCP1, LGALS2, LGALS3BP, LGALS9, LGMN, LILRB1, LILRB2, LILRB4, LMO4, LNPEP, LPIN2, LRRFIP1, LTB, LY6E, LYN, LYSMD2, LYZ, MAFB, MARCKS, MATK, MBP, MCL1, MCOLN2, MDK, ME2, MGLL, MIA3, MIER1, MKRN1, MLKL, MLLT6, MNDA, MOB1A, MORC3, MOV10, MPEG1, MRPL17, MRPS18C, MS4A7, MSL3, MSN, MT-ATP6, MT-CO3, MT-CYB, MT-ND4, MT-ND5, MT2A, MVP, MX1, MX2, MXD1, MYCBP2, MYD88, MYL12A, MZT2B, N4BP1, NACA, NADK, NAGK, NAMPT, NAP1L1, NAPA, NASP, NBN, NCF1, NCOA2, NCOA3, NCOA7, NDUFA9, NEURL3, NEXN, NFE2L2, NINJ1, NMI, NOP53, NT5C3A, NUB1, OAS1, OAS2, OAS3, OASL, ODF2L, OGFR, OPTN, P2RX7, PABPC1, PALM2AKAP2, PARP10, PARP11, PARP12, PARP14, PARP4, PARP8, PARP9, PATL2, PCGF5, PFDN5, PFN1, PGAP1, PHF11, PI4K2B, PIK3AP1, PILRA, PIM1, PLA2G7, PLAC8, PLEKHO1, PLSCR1, PMAIP1, PML, PNPT1, PNRC2, POMP, PPM1K, PPP1CC, PPP2R2A, PPP2R5C, PRDX2, PRF1, PRKAG2, PRKD2, PRKDC, PRR13, PRR5, PSAP, PSMA2, PSMA3, PSMA4, PSMA5, PSMA6, PSMB8, PSMB9, PTMS, QKI, RAB29, RAB8A, RABGAP1L, RACK1, RASGEF1B, RASGRP3, RBCK1, RBL2, RBM43, RBM47, RBX1, RDX, RESF1, RFLNB, RGCC, RGL1, RGS1, RHEB, RIGI, RIN2, RIPK1, RIPOR2, RNF114, RNF19B, RNF213, RPL10, RPL10A, RPL11, RPL13, RPL13A, RPL14, RPL15, RPL17, RPL18, RPL18A, RPL19, RPL21, RPL22, RPL23, RPL23A, RPL24, RPL26, RPL27, RPL27A, RPL29, RPL3, RPL30, RPL31, RPL32, RPL34, RPL35, RPL35A, RPL36A, RPL37, RPL37A, RPL39, RPL4, RPL41, RPL5, RPL6, RPL7, RPL7A, RPL8, RPL9, RPLP0, RPLP1, RPLP2, RPS10, RPS11, RPS12, RPS13, RPS14, RPS15, RPS15A, RPS16, RPS17, RPS18, RPS19, RPS2, RPS20, RPS21, RPS23, RPS24, RPS25, RPS26, RPS27, RPS27A, RPS28, RPS3, RPS3A, RPS4X, RPS4Y1, RPS5, RPS6, RPS7, RPS8, RPS9, RPSA, RSAD2, RTCB, RTP4, S100A11, S100A4, S100A8, SAMD9, SAMD9L, SAMHD1, SAMSN1, SAT1, SCARB2, SCLT1, SCML4, SCO2, SELL, SEMA4A, SEPTIN1, SERPINB1, SERPING1, SETX, SH3BGRL, SH3BGRL3, SH3GLB1, SHFL, SHISA5, SIGLEC1, SIRPA, SLAMF7, SLC15A3, SLC25A28, SLC25A6, SLC38A5, SLFN12L, SLFN5, SMCHD1, SNRPD2, SNX10, SNX6, SOBP, SOCS1, SOD2, SORL1, SP100, SP110, SP140, SPATA13, SPATS2L, SPPL2A, SPTLC2, SQOR, SRGAP2, SRGN, ST3GAL5, STAT1, STAT2, STAU1, STIMATE, STOM, STX16, STX17, SUB1, SUPT3H, SYNGR2, TAGAP, TAGLN2, TANK, TAP1, TAP2, TARBP1, TASL, TBC1D1, TBL1XR1, TDRD7, TENT5A, TESPA1, TFEC, TGM1, THBS1, TIA1, TIPARP, TMEM123, TMEM126B, TMEM140, TMEM176B, TMEM50A, TMSB10, TMSB4X, TMX1, TNFAIP2, TNFAIP6, TNFAIP8, TNFSF10, TNFSF13B, TNK2, TOMM7, TOP1, TPT1, TRADD, TRAFD1, TRANK1, TRAT1, TRIM14, TRIM21, TRIM22, TRIM25, TRIM26, TRIM38, TRIM5, TRIM56, TSPO, TTC3, TUBA1B, TUBA1C, TXN, TXNIP, TYMP, TYROBP, UBA52, UBALD2, UBC, UBE2L6, UBE2S, UBE2Z, UBQLN2, UNC93B1, UQCRB, UQCRH, USP15, USP18, USP25, UTRN, UVRAG, UXT, VAMP5, WARS1, WDFY1, WIPF1, XAF1, XIAP, XRN1, YEATS2, YPEL3, ZBP1, ZC3HAV1, ZCCHC2, ZNF107, ZNF267, ZNFX1, ZNRF2

Column: mmc4.xlsx-DEGs_allPBMCs-All_PBMCs_6
Genes (829): ABHD12, ABI1, ACOT9, ACP2, ACP5, ACSL1, ADA2, ADAM19, ADAMDEC1, ADAR, ADORA2A, ADPGK, AFF1, AHNAK, AIDA, AIM2, ALKBH7, ALOX5AP, ANKFY1, ANKIB1, ANKRD1, ANKRD22, ANXA1, ANXA2, ANXA4, ANXA5, APOBEC3A, APOL1, APOL2, APOL3, APOL6, ARHGAP25, ARHGDIA, ARHGDIB, ARHGEF3, ARID5B, ARL8B, ARLN, ARPC5, ASAH1, ATF3, ATF4, ATF5, ATG3, ATOX1, ATP1B3, ATP6V0B, ATP6V0C, ATP6V0E1, ATP6V1F, ATP6V1H, AZI2, B2M, B3GNT2, B4GALT5, BAG1, BASP1, BAZ1A, BBX, BCL2, BCL2A1, BCL2L14, BIRC3, BLVRA, BRCA2, BRD2, BRI3, BST2, BUD31, C12orf57, C12orf75, C1GALT1, C1orf162, C1orf56, C3AR1, C5AR1, C6orf62, CALHM6, CALR, CAPN2, CAPZA1, CARD16, CASP1, CASP3, CASP4, CAST, CBR1, CCDC85B, CCDC88A, CCL19, CCL2, CCL3, CCL7, CCL8, CCR1, CCR5, CCR7, CCRL2, CD164, CD274, CD2AP, CD38, CD40, CD47, CD48, CD52, CD59, CD63, CD68, CD7, CD74, CD79A, CD80, CD83, CDKN1A, CEBPB, CEBPD, CFB, CFLAR, CGAS, CHMP5, CHORDC1, CHST12, CHURC1, CIMAP1B, CIRSR, CKLF, CLEC2B, CLEC2D, CLEC4E, CLIC1, CLTA, CMC1, CMKLR1, CMPK2, CMTM6, CMTR1, CNDP2, CNP, COA6, COMMD6, COX4I1, COX5A, COXFA4L3, CREBRF, CREG1, CREM, CSF2RA, CST3, CSTB, CTSB, CTSC, CTSD, CTSH, CTSL, CTSS, CTSW, CTSZ, CUL1, CXCL10, CXCL11, CXCL9, CXCR4, CYB561A3, CYBB, CYP51A1, CYRIA, CYTH1, DAPP1, DBI, DCK, DDIT3, DDX60, DDX60L, DEK, DENND1B, DHX58, DMXL2, DNAJA1, DNAJB6, DNAJC7, DNPH1, DOP1A, DRAM1, DRAP1, DSE, DTX3L, DUSP5, DYNLT1, EBI3, ECE1, EDN1, EEF1A1, EEF1B2, EEF1D, EEF1G, EEF2, EHD4, EIF1AY, EIF2AK2, EIF2S3, EIF3E, EIF3F, EIF3K, EIF3L, EIF4B, EIF5, ELF1, ENDOD1, EPSTI1, ERP44, ETV6, ETV7, EWSR1, FABP5, FAS, FAU, FBL, FBXO6, FCER1G, FCGR3A, FCHSD2, FCRL3, FFAR2, FGFBP2, FGL2, FKBP5, FMR1, FNDC3A, FNDC3B, FNIP2, FOXN2, FPR3, FSCN1, FTH1, FTL, FXYD5, FYTTD1, GADD45B, GALM, GBP1, GBP3, GBP4, GBP5, GCA, GCH1, GIMAP1, GIMAP4, GIMAP5, GIMAP6, GIMAP7, GLIPR1, GLRX, GLUL, GM2A, GNG5, GNLY, GNS, GPBP1, GPR137B, GPR155, GPX4, GRB2, GRINA, GRN, GRSF1, GSDMD, GSN, GSTK1, GSTO1, GTPBP1, GYPC, GZMA, H1-10, H2AC6, H3-3B, HCST, HELB, HELZ2, HERC5, HERC6, HERPUD2, HES4, HINT1, HIPK2, HLA-A, HLA-B, HLA-C, HLA-DPA1, HLA-DPB1, HLA-DQA1, HLA-DRA, HLA-DRB1, HLA-E, HLA-F, HM13, HMGN2, HMOX1, HNRNPDL, HNRNPF, HOPX, HSBP1, HSH2D, HSP90AA1, HSP90AB1, HSPA1A, HSPA5, HSPA8, HSPB1, HSPH1, ICAM1, ICAM2, IDO1, IER5, IFI16, IFI27, IFI30, IFI35, IFI44, IFI44L, IFI6, IFIH1, IFIT1, IFIT2, IFIT3, IFIT5, IFITM1, IFITM2, IFITM3, IFNGR2, IL10RB, IL15RA, IL16, IL1B, IL1RN, IL2RB, IL32, IL3RA, IL4I1, IL6ST, IL7R, INHBA, IPCEF1, IRF2, IRF7, IRF8, IRF9, ISG15, ISG20, ITGB2, ITM2B, JADE2, JAK2, JMJD1C, JUNB, KDM6A, KIAA0040, KLF6, KLRB1, KLRC1, KLRF1, KLRG1, KLRK1, KPNB1, KRT10, KYNU, LACTB, LAG3, LAMP1, LAMP2, LAMP3, LAP3, LARP7, LDLR, LGALS1, LGALS2, LGALS3, LGALS3BP, LGALS9, LGMN, LHFPL2, LILRB2, LILRB4, LMNB1, LPIN2, LRRFIP1, LY6E, LYN, LYSMD2, MAFB, MARCKS, MARCKSL1, MATK, MBP, MCL1, MCOLN2, MDK, MDM2, MGAT1, MGLL, MGST1, MIA3, MIER1, MKRN1, MLKL, MNDA, MOB1A, MORC3, MOV10, MRPL17, MRPS18C, MS4A1, MS4A7, MT-ATP6, MT-CO3, MT-CYB, MT-ND3, MT-ND4, MT-ND4L, MT-ND5, MT2A, MTHFD2, MVP, MX1, MX2, MXD1, MYCBP2, MYD88, MYL12A, MYO1G, MZT2B, N4BP1, NAA25, NACA, NADK, NAGK, NAMPT, NAPA, NASP, NBN, NCF1, NCOA4, NECTIN2, NEURL3, NEXN, NFE2L2, NFKB1, NFKBIA, NIBAN1, NINJ1, NMI, NOP53, NPC2, NR1H3, NRBF2, NRP2, NSD3, NT5C3A, NUB1, NUP62, OAS1, OAS2, OAS3, OASL, ODF2L, OGFR, OGFRL1, OPTN, P2RX4, P2RX7, PABPC1, PALM2AKAP2, PARP10, PARP11, PARP12, PARP14, PARP8, PARP9, PATL2, PAXX, PCGF5, PDE4B, PDE4DIP, PDIA3, PDIA6, PFDN5, PGAP1, PGD, PHF11, PHPT1, PI4K2B, PIK3AP1, PILRA, PIM3, PLA2G7, PLAC8, PLD3, PLEK, PLEKHO1, PLSCR1, PMAIP1, PML, PNPT1, PNRC2, POLR2L, POMP, PPA1, PPM1K, PPP1CC, PPP1R15A, PPP2R2A, PRDX4, PRF1, PRKAG2, PRKDC, PRPF40A, PRR13, PSAP, PSMA2, PSMA3, PSMA4, PSMA5, PSMA6, PSMA7, PSMB2, PSMB8, PSMB9, PSMD7, PSME2, PTAFR, PTGER4, PTGIR, PTMS, PTPN1, QKI, RAB10, RAB29, RAB5IF, RAB8A, RABGAP1L, RAC1, RACK1, RAPGEF2, RASGEF1B, RASGRP3, RBCK1, RBL2, RBM43, RBM47, RBX1, RDX, RESF1, RFLNB, RGCC, RGL1, RGS1, RHEB, RIGI, RIN2, RIPK2, RIPOR2, RNF114, RNF13, RNF19B, RNF213, RPL10, RPL10A, RPL11, RPL13, RPL13A, RPL14, RPL15, RPL17, RPL18, RPL18A, RPL19, RPL21, RPL22, RPL23, RPL23A, RPL24, RPL26, RPL27, RPL27A, RPL29, RPL3, RPL30, RPL31, RPL32, RPL34, RPL35, RPL35A, RPL36, RPL36A, RPL37, RPL37A, RPL38, RPL39, RPL4, RPL41, RPL5, RPL6, RPL7, RPL7A, RPL8, RPL9, RPLP0, RPLP1, RPLP2, RPS10, RPS11, RPS12, RPS13, RPS14, RPS15, RPS15A, RPS16, RPS17, RPS18, RPS19, RPS2, RPS20, RPS21, RPS23, RPS24, RPS25, RPS26, RPS27, RPS27A, RPS27L, RPS28, RPS29, RPS3, RPS3A, RPS4X, RPS4Y1, RPS5, RPS6, RPS7, RPS8, RPS9, RPSA, RRAGC, RSAD2, RTCB, RTN4, RTP4, RUFY3, S100A11, S100A4, S100A8, S100A9, SAMD9, SAMD9L, SAMHD1, SAMSN1, SAP18, SAT1, SCARB2, SCLT1, SCO2, SDCBP, SDHB, SECTM1, SELL, SEM1, SEMA4A, SEPTIN1, SERPINB1, SERPINB9, SERPING1, SETX, SGK3, SH3BGRL3, SH3GLB1, SHFL, SHISA5, SIGLEC1, SIRPA, SLAMF7, SLC15A3, SLC1A3, SLC25A28, SLC25A6, SLC2A6, SLC31A2, SLC38A5, SLC3A2, SLFN12L, SLFN5, SMCHD1, SNN, SNRPD2, SNW1, SNX10, SNX2, SNX6, SOAT1, SOCS1, SOD2, SORL1, SP100, SP110, SP140, SPART, SPATS2L, SPI1, SPPL2A, SPTLC2, SQOR, SQSTM1, SRC, SRGAP2, SRGN, SSB, ST3GAL5, STAT1, STAT2, STAT6, STAU1, STOM, STX11, STX16, STX17, SUB1, SUPT4H1, SYNGR2, SZRD1, TALDO1, TANK, TAP1, TAP2, TARBP1, TBC1D1, TBL1XR1, TCF4, TDRD7, TENT5A, TESPA1, TFEC, TGFB1, TGM1, THBS1, TIA1, TIPARP, TMA7, TMBIM6, TMEM123, TMEM126B, TMEM138, TMEM140, TMEM176A, TMEM176B, TMEM256, TMEM50A, TMSB10, TMX1, TNFAIP2, TNFAIP3, TNFAIP6, TNFAIP8, TNFRSF1B, TNFSF10, TNFSF13B, TNK2, TOMM7, TOP1, TPM3, TPT1, TRADD, TRAF1, TRAFD1, TRANK1, TRAT1, TRIM14, TRIM21, TRIM22, TRIM25, TRIM26, TRIM38, TRIM5, TRIM56, TTC3, TUBA1B, TUBA1C, TUBB4B, TXK, TXN, TXNIP, TXNRD1, TYMP, TYROBP, UBA52, UBALD2, UBC, UBE2D3, UBE2L3, UBE2L6, UBE2S, UBE2Z, UBQLN2, UNC93B1, UQCRB, UQCRH, USP15, USP18, USP25, UTRN, UVRAG, UXT, VAMP5, VIM, WARS1, WDFY1, WIPF1, WTAP, XAF1, XCL2, XPO1, XRN1, YPEL3, ZBP1, ZC3HAV1, ZCCHC2, ZEB2, ZNF107, ZNF267, ZNFX1, ZNRF2
